Paper: PMC7981925
Source: Rummagene, which extracts columns of genes from supplementary tables. Genes are given as human symbols even where the study used another organism, and not in the table's order.

Column: 12859_2021_4072_MOESM1_ESM.xlsx-top_genes_FDR10_any_region-Unnamed_0
Caption: breakpoints occurring in the gene body (Fig. 2a and Additional file 1: Data File **S1**)  Additional file 1. Data File S1: SV-expression integrative analysis results from the Cancer Cell Line Encyclopedia (CCLE). Provided are the complete set of gene-level correlations between expression and nearby somatic SV breakpoint in the 327 CCLE cell lines with WGS data, according to region examined (e.g., 0–100 kb upstream, 0–100 kb downstream, within the gene body, or 1 Mb upstream or downstream) and the regression model applied (with or without CNA correction). For the 1 Mb region window, relative gene distances of the breakpoints are weighted in the model. A separate tab provides the top genes for any region with FDR < 10% (correcting for CNA, with FDR by Story and Tibshirani method). Another tab provides the SVs associated with enhancer hijacking and gene over-expression. Another tab provides information on gene fusion predictions made by RNA-seq that also have support from WGS analysis of the 327 cell lines. Provided as an Excel file. (XLSX 9301 KB)
Genes (1040): AADACL2 AAMDC ABI2 ABL1 ABRA ACADVL ACAP3 ACKR2 ACOXL ACR ACRBP ACSBG1 ACSBG2 ACSM4 ACTL8 ACTN1 ADAD1 ADAM23 ADAM30 ADCY1 ADGRA1 ADGRB2 ADGRE3 ADGRF3 ADGRG7 ADH1C ADIPOQ ADK AFG1L AFM AFMID AGO3 AGT AGXT2 AHSP AIRIM AJUBA AK3 AKAP19 AKIRIN1 AKR1C1 AKR1C3 AKR1C4 AKT3 ALB ALG8 ALK ALKAL2 ALPI AMBN AMPD1 AMZ2 ANAPC4 ANGPT4 ANKRD10 ANKRD65 ANKS4B ANXA13 ANXA7 AP5M1 APOBEC1 APOE AQP10 AQP11 ARHGAP40 ARHGEF7 ARID5B ARL1 ARR3 ARRDC4 ASB10 ASB11 ASCL5 ASIP ASPSCR1 ATN1 ATP13A5 ATP23 ATP4B ATP5PD ATP6V1C1 B2M B3GALNT1 BANF2 BAP1 BARHL1 BAZ1A BCAM BCAS1 BCAS2 BCAS3 BCL7B BCL7C BEND3 BEST3 BICRAL BLID BLTP2 BMP8A BMP8B BMPR1B BRCA2 BRD7 BRDT BRK1 BRMS1L BRPF1 BTG4 C10orf120 C10orf62 C16orf90 C16orf96 C19orf12 C1QTNF12 C1QTNF2 C1orf122 C1orf159 C1orf198 C20orf202 C20orf204 C2CD3 C2CD4B C5AR1 C5orf34 C6 C7orf57 C8orf76 CA4 CAAP1 CACNA1I CACNA1S CACNG1 CAGE1 CALHM4 CAMK1D CAMTA1 CAMTA2 CAP1 CAPZA3 CARNS1 CARS2 CATSPERD CAV3 CBL CCDC148 CCDC170 CCDC177 CCDC197 CCDC198 CCDC27 CCDC38 CCDC42 CCDC7 CCDC81 CCDC88C CCDC90B CCL13 CCNB3 CCNE1 CCR2 CCR5 CCR7 CCT8L2 CD1A CD1D CD3G CD4 CD47 CD48 CD7 CDC42 CDC42BPB CDC6 CDC73 CDCA3 CDCA7L CDCA8 CDK12 CDK7 CDV3 CEBPG CELA3A CENPT CEP120 CEP135 CFAP299 CFAP43 CFAP58 CFDP1 CFTR CGAS CGGBP1 CHD7 CHIA CHP2 CHPF2 CHRM3 CHRNA6 CHRNB3 CHRND CHST5 CIDEA CILP2 CIRBP CIROZ CLC CLDN10 CLDN8 CLEC18A CLEC4A CLIP4 CLNS1A CLVS1 CMTM5 CNDP1 CNGB1 CNGB3 CNOT1 CNOT2 CNOT3 CNTLN CNTN6 COL11A2 COL6A2 COL9A2 COLQ COMMD10 COMP CORIN CPEB4 CPNE1 CPNE9 CPT1C CREBBP CREBZF CRISP1 CRTAC1 CSDE1 CSH1 CSH2 CSNK1G3 CSRP3 CTBP2 CTF1 CTNNA1 CTPS1 CTSG CXCL14 CXCR2 CXCR6 CYP19A1 CYP26C1 CYP2A7 CYP2F1 CYTH4 DACH2 DAW1 DAZL DCAF4L1 DCAF4L2 DCBLD2 DCD DCUN1D4 DDX1 DDX59 DEFB112 DEFB119 DEFB123 DENND11 DENND2C DENND6B DHRSX DHX57 DLEC1 DLL3 DLX2 DNAH7 DNAH9 DNAJC11 DNAJC19 DNALI1 DNPEP DOK1 DPPA5 DSC3 DSG3 DTD2 DUS2 DUSP15 E2F3 E4F1 EAF1 ECI1 EDC4 EDDM3B EED EEF1AKMT3 EEF1E1 EFS EGFR EID2 EID3 EIF4E1B ELF5 ELP5 ENDOU EP400 EPHA6 EPHB1 EPM2A ERBB2 ERBB4 ERP44 ESR1 EVX2 EXO5 EXOC8 EXOSC4 EYS F3 F8 FAAP100 FABP3 FAM120A FAM178B FAM181A FAM187B FAM47C FAM78B FAM91A1 FAM9B FANCD2 FBXO3 FER1L6 FFAR3 FGF17 FGF19 FGF22 FGF23 FGF3 FGFR2 FGFR3 FGFR4 FHL5 FHOD3 FIP1L1 FLG2 FNDC7 FOLH1 FOLR3 FOXA1 FOXA3 FOXR1 FREM1 FRMD7 FRZB FTCD FUT8 FXYD1 FXYD7 FZD3 G6PD GALP GARIN2 GARIN3 GATA5 GATA6 GBA1 GCGR GCM1 GCNT2 GDPD2 GGACT GGT5 GIP GJA9 GLB1 GLRA2 GLTPD2 GNB3 GNL2 GOLGA4 GOLGA6L7 GOLT1B GPANK1 GPR25 GPR33 GPR83 GPRC6A GPRIN2 GRAP2 GRB7 GREM2 GRHL1 GRIA4 GRID2 GRIK4 GRK1 GSTM5 GTF2H1 GUCA2A GUCY1A2 GZMH H1-1 HAPLN4 HBP1 HBS1L HCN1 HCN3 HCRTR1 HDAC8 HDGF HEYL HGD HHATL HIBCH HIKESHI HIPK4 HNF4G HOOK3 HOXA1 HOXA2 HOXB2 HOXB3 HPCAL4 HPS4 HRCT1 HS6ST3 HSF2BP HSPA5 HSPB2 HTR2A HTT HYAL2 IER3 IFNA10 IFNA14 IFNA16 IFNA17 IFNA21 IFNA4 IFNA7 IFNW1 IGFL1 IGHMBP2 IGLL5 IL17B IL17F IL19 IL21 IL23A IL25 IL27 IL36B INF2 INPP5B INPP5E INTS4 IRAG2 ISM2 JAGN1 JMJD1C KANSL1L KATNIP KCNIP1 KCNK2 KCNQ3 KCNU1 KCTD21 KCTD3 KDM1A KDM4D KDM5A KDM5D KDM6A KEAP1 KHDC4 KIF2B KIT KL KLHL12 KLHL17 KLHL31 KLHL34 KLHL35 KLK5 KNCN KNDC1 KPNA5 KPNA7 KRT14 KRT26 KRT31 KRT37 KRT38 KRTAP10-1 KRTAP10-2 KRTAP19-2 KRTAP19-3 KRTAP19-5 KRTAP5-11 KRTAP5-2 LAG3 LANCL2 LAX1 LCE2A LCE4A LCE5A LDLR LEUTX LFNG LILRB1 LIPJ LLPH LMNTD1 LONRF1 LRP1B LRRC10 LRRC26 LRRC36 LRRC39 LRRC52 LRTM2 LRTM3 LVRN LY6D LY6H LYRM9 LZTR1 MACF1 MAFG MAGED1 MAP2K4 MAP3K13 MAP3K21 MAPKAP1 MAPKAPK2 MBD3L1 MBD3L3 MC3R MEAF6 MED1 MED15 MEOX1 METTL21C MFSD2A MIEN1 MIX23 MLF2 MLST8 MMP1 MMP23B MMP26 MRGPRD MRGPRX2 MRPL18 MRPL50 MRPL51 MRPL52 MRPL58 MRPS12 MRPS7 MS4A12 MSRA MSTN MTERF3 MTF1 MTHFD2L MTMR14 MUCL1 MYB MYC MYCBP MYCL MYCN MYH6 MYH7 MYL4 MYNN MYO10 MYO18A MYO7B MYOZ2 NAA15 NAA80 NAAA NANOS2 NARS2 NBAS NCALD NCAPD2 NCBP3 NCOA7 NDST3 NDUFA10 NDUFS5 NDUFS6 NECAP1 NEK10 NEURL1 NFIB NFKBIB NFKBIZ NFYC NGDN NHLRC4 NIN NKD1 NKX2-1 NLK NMNAT3 NOP2 NOTUM NPBWR2 NR1I3 NR2C2 NR3C2 NRAS NRN1L NT5C1A NTNG1 NTRK1 NUBPL NUDT21 NUP210L NUTM1 NUTM2F ODF1 ODF4 ODR4 OGDH OGFOD3 OLFM4 OOSP2 OR10A7 OR10J1 OR10K2 OR14C36 OR1C1 OR2A25 OR2A5 OR2F1 OR2F2 OR2M4 OR2T12 OR2T33 OR2T4 OR2Y1 OR4D1 OR4E2 OR51D1 OR51E1 OR51E2 OR51L1 OR51T1 OR52E8 OR52J3 OR52N2 OR56A3 OR5AK2 OR5AP2 OR5AR1 OR5AS1 OR5H2 OR5H6 OR5M9 OR5P3 OR6B1 OR6C2 OR6C3 OR6C6 OR6C74 OR6M1 OR6N2 OR7D2 OR7G1 OR7G2 OR7G3 OR8B8 OR8J1 OR8K1 OR8U1 OR9A2 OR9A4 OTOA OTOR OTUD6B OTX1 OXA1L OXCT2 OXR1 P2RY4 PAF1 PAIP1 PAN3 PANX2 PASD1 PAWR PAX9 PCBP2 PCSK9 PDE4D PDE7A PDE8B PDGFC PDGFRA PDZK1IP1 PEBP4 PFKFB1 PGAP3 PGC PGF PHB2 PHF20L1 PI16 PI4K2B PIGC PIK3AP1 PIM3 PIN4 PIPOX PITPNM3 PLA2G1B PLCZ1 PLEKHG7 PLG PLXNB2 PNLIP PNMT PNPT1 POLN POLR2K POP4 POU5F1B POU6F2 PPEF2 PPIE PPP1R1B PPP1R1C PPP1R3E PPP2R2D PPP2R3B PPT1 PRDM1 PRLHR PRMT8 PRPF31 PRSS48 PRSS56 PSG2 PSG9 PSMB1 PSMB11 PSMD3 PTN PTPRR PUM3 PURG PWWP3B PYCR1 RAB34 RAB41 RAD9B RAE1 RAG1 RAP1GDS1 RAPGEF3 RAPGEFL1 RASL12 RB1 RBM39 RCAN2 RCOR1 RDH8 REC114 RECQL5 REG1A REG3A REG3G REP15 REXO4 RFPL4B RGR RGS22 RHOXF1 RIPOR1 RLF RNF113B RNF133 RNF148 RNF168 RNF17 RNF222 RNF43 RPAP3 RPE RPH3A RPL35 RPS3 RRAGC RRAS2 RSPH4A RTL10 RTN1 RTN4R RTP1 RUFY4 RUSC1 RWDD1 RXFP1 S100A12 S100A7A SAV1 SAXO1 SCAP SCARF2 SCGB2A2 SCN10A SCN2A SCNN1B SCP2D1 SDCCAG8 SEC24B SEC31A SEC61G SELENOW SEMA5B SERPIND1 SERPINF2 SERPINI1 SF3A3 SFTPD SH2D3A SH2D3C SHBG SHC4 SIGLEC9 SIKE1 SIRPD SIRT4 SIRT5 SLAMF1 SLC13A2 SLC18A2 SLC1A2 SLC24A4 SLC25A19 SLC25A2 SLC25A31 SLC2A11 SLC2A4 SLC32A1 SLC35F4 SLC38A9 SLC39A1 SLC39A4 SLC7A10 SLC7A13 SLFNL1 SLX4 SMAD2 SMAP2 SMARCA4 SMARCD2 SMCO2 SMCP SMIM12 SMIM31 SNAP29 SNIP1 SNX2 SNX24 SNX31 SOX10 SOX17 SOX4 SPACA3 SPAG1 SPANXB1 SPATA2 SPATA3 SPINK5 SPRR2G SPRTN SRGN SRSF5 SSNA1 SSTR4 STARD3 STK24 STK32C STK36 STYXL1 SUB1 SUCNR1 SUSD2 SYNC SYNJ2 SYNPO2L SYT11 SYT16 SYTL3 TAAR2 TAAR5 TAAR6 TAAR8 TAAR9 TAC4 TARM1 TAS1R2 TAS1R3 TAS2R43 TBX2 TBXT TCAP TCERG1 TCF25 TCHHL1 TCTN3 TDRD5 TENT4B TERB1 TET2 TEX14 TEX29 TFRC TGDS THAP12 THAP7 THOC6 TIMM10B TIPE2 TKTL1 TM6SF2 TMCO2 TMEM126B TMEM174 TMEM52 TMEM70 TMIGD1 TMSB10 TMSB4Y TMX1 TNMD TOMM40L TOMM70 TOPAZ1 TP53 TP63 TPI1 TPRG1 TRAF3 TRAM2 TRAP1 TRDN TRHR TRIM33 TRIM37 TRIM40 TRIM43 TRIT1 TRMT61B TSHB TSNAXIP1 TSPYL1 TTC21B TTC34 TTC7B TTLL10 TTLL9 UBA6 UBAP1 UBE2E1 UBE2J2 UBE2V1 UNC5C UROC1 USP17L12 USP17L21 USP35 USP5 USP9Y UTP11 VBP1 VCX2 VOPP1 VPS13A VPS13B VPS9D1 VTI1A VWA5B1 VWA8 WDR11 WDR36 WDR38 WDR41 WDR5B WIPF2 WNT1 WNT7A WNT8A XCR1 YIPF1 YRDC ZBED1 ZC2HC1B ZC3H10 ZCCHC13 ZCCHC4 ZCCHC9 ZDHHC6 ZFP69 ZFP69B ZMAT5 ZMPSTE24 ZMYND12 ZNF18 ZNF23 ZNF235 ZNF236 ZNF384 ZNF407 ZNF420 ZNF431 ZNF460 ZNF560 ZNF565 ZNF573 ZNF586 ZNF608 ZNF683 ZNF684 ZNF729 ZNF780B ZNF805 ZNF98 ZP1 ZPBP2 ZSCAN5B ZUP1

Column: 12859_2021_4072_MOESM1_ESM.xlsx-top_genes_FDR10_any_region-Unnamed_2
Genes (1058): AADACL2 AAMDC ABI2 ABL1 ABRA ACADVL ACAP3 ACKR2 ACOXL ACR ACRBP ACSBG1 ACSBG2 ACSM4 ACTL10 ACTL8 ACTN1 ADAD1 ADAM23 ADAM30 ADCY1 ADGRA1 ADGRB2 ADGRE3 ADGRF3 ADGRG7 ADH1C ADIPOQ ADK AFG1L AFM AFMID AGBL1 AGO3 AGT AGXT2 AHSP AIRIM AJUBA AK3 AKAP19 AKIRIN1 AKR1C1 AKR1C3 AKR1C4 AKR1C8 AKT3 ALB ALG8 ALK ALKAL2 ALPI AMBN AMPD1 AMZ2 ANAPC4 ANGPT4 ANKRD10 ANKRD65 ANKS4B ANXA13 ANXA7 AP5M1 APOBEC1 APOE AQP10 AQP11 ARHGAP40 ARHGEF7 ARID5B ARL1 ARR3 ARRDC4 ASB10 ASB11 ASCL5 ASIP ASPSCR1 ATN1 ATP13A5 ATP23 ATP4B ATP5PD ATP6V1C1 B2M B3GALNT1 BANF2 BAP1 BARHL1 BAZ1A BCAM BCAS1 BCAS2 BCAS3 BCL7B BCL7C BEND3 BEST3 BICRAL BLID BLTP2 BMP8A BMP8B BMPR1B BRCA2 BRD7 BRDT BRK1 BRMS1L BRPF1 BTG4 C10orf120 C10orf62 C16orf90 C16orf96 C19orf12 C1QTNF12 C1QTNF2 C1orf122 C1orf159 C1orf198 C20orf202 C20orf204 C2CD3 C2CD4B C5AR1 C5orf34 C6 C7orf57 C8orf76 CA4 CAAP1 CACNA1I CACNA1S CACNG1 CAGE1 CALHM4 CAMK1D CAMTA1 CAMTA2 CAP1 CAPZA3 CARNS1 CARS2 CATSPERD CAV3 CBL CCDC148 CCDC170 CCDC177 CCDC197 CCDC198 CCDC27 CCDC38 CCDC42 CCDC7 CCDC81 CCDC88C CCDC90B CCL13 CCNB3 CCNE1 CCR2 CCR5 CCR7 CCT8L2 CD1A CD1D CD3G CD4 CD47 CD48 CD7 CDC42 CDC42BPB CDC6 CDC73 CDCA3 CDCA7L CDCA8 CDK12 CDK7 CDV3 CEBPG CELA3A CENPT CEP120 CEP135 CFAP299 CFAP43 CFAP58 CFDP1 CFTR CGAS CGGBP1 CHD7 CHIA CHP2 CHPF2 CHRM3 CHRNA6 CHRNB3 CHRND CHST5 CIDEA CILP2 CIRBP CIROZ CLC CLDN10 CLDN8 CLEC18A CLEC4A CLIP4 CLNS1A CLVS1 CMTM5 CNDP1 CNGB1 CNGB3 CNOT1 CNOT2 CNOT3 CNTLN CNTN6 COL11A2 COL6A2 COL9A2 COLQ COMMD10 COMP CORIN CPEB4 CPNE1 CPNE9 CPT1C CREBBP CREBZF CRISP1 CRTAC1 CSDE1 CSH1 CSH2 CSNK1G3 CSRP3 CTBP2 CTF1 CTNNA1 CTPS1 CTSG CXCL14 CXCR2 CXCR6 CYP19A1 CYP26C1 CYP2A7 CYP2F1 CYTH4 DACH2 DAW1 DAZL DCAF4L1 DCAF4L2 DCBLD2 DCD DCUN1D4 DDX1 DDX59 DEFB112 DEFB119 DEFB123 DENND11 DENND2C DENND6B DHRSX DHX57 DLEC1 DLL3 DLX2 DNAH7 DNAH9 DNAJC11 DNAJC19 DNALI1 DNPEP DOK1 DPPA5 DSC3 DSG3 DTD2 DUS2 DUSP15 E2F3 E4F1 EAF1 ECI1 EDC4 EDDM3B EED EEF1AKMT3 EEF1E1 EFS EGFR EID2 EID3 EIF4E1B ELF5 ELP5 ENDOU EP400 EPHA6 EPHB1 EPM2A ERBB2 ERBB4 ERP44 ESR1 EVX2 EXO5 EXOC8 EXOSC4 EYS F3 F8 FAAP100 FABP3 FAM120A FAM178B FAM181A FAM187B FAM47C FAM78B FAM91A1 FAM9B FANCD2 FBXO3 FER1L6 FFAR3 FGF17 FGF19 FGF22 FGF23 FGF3 FGFR2 FGFR3 FGFR4 FHL5 FHOD3 FIP1L1 FLG2 FNDC7 FOLH1 FOLR3 FOXA1 FOXA3 FOXR1 FREM1 FRMD7 FRZB FTCD FUT8 FXYD1 FXYD7 FZD3 G6PD GALP GARIN2 GARIN3 GAS2L2 GATA5 GATA6 GBA1 GCGR GCM1 GCNT2 GDPD2 GGACT GGT5 GIP GJA9 GLB1 GLRA2 GLTPD2 GNB3 GNL2 GOLGA4 GOLGA6L7 GOLT1B GPANK1 GPR25 GPR33 GPR83 GPRC6A GPRIN2 GRAP2 GRB7 GREM2 GRHL1 GRIA4 GRID2 GRIK4 GRK1 GSTM5 GTF2H1 GUCA2A GUCY1A2 GZMH H1-1 HAPLN4 HBP1 HBS1L HCN1 HCN3 HCRTR1 HDAC8 HDGF HEYL HGD HHATL HIBCH HIKESHI HIPK4 HNF1B HNF4G HOOK3 HOXA1 HOXA2 HOXB2 HOXB3 HPCAL4 HPS4 HRCT1 HS6ST3 HSF2BP HSPA5 HSPB2 HTR2A HTT HYAL2 IER3 IFNA10 IFNA14 IFNA16 IFNA17 IFNA21 IFNA4 IFNA7 IFNW1 IGFL1 IGHMBP2 IGLL5 IL17B IL17F IL19 IL21 IL23A IL25 IL27 IL36B INF2 INPP5B INPP5E INTS4 IRAG2 ISM2 JAGN1 JMJD1C KANSL1L KATNIP KCNIP1 KCNK2 KCNQ3 KCNU1 KCTD21 KCTD3 KDM1A KDM4D KDM5A KDM5D KDM6A KEAP1 KHDC4 KIF2B KIT KL KLHL12 KLHL17 KLHL31 KLHL34 KLHL35 KLK5 KLK9 KNCN KNDC1 KPNA5 KPNA7 KRT14 KRT26 KRT31 KRT37 KRT38 KRTAP10-1 KRTAP10-2 KRTAP19-2 KRTAP19-3 KRTAP19-5 KRTAP5-11 KRTAP5-2 LAG3 LANCL2 LAX1 LCE2A LCE4A LCE5A LCOR LDLR LEUTX LFNG LILRA3 LILRB1 LIPJ LLPH LMNTD1 LONRF1 LRP1B LRRC10 LRRC26 LRRC36 LRRC39 LRRC52 LRTM2 LRTM3 LVRN LY6D LY6H LYRM9 LZTR1 MACF1 MAFG MAGED1 MAP2K4 MAP3K13 MAP3K21 MAPKAP1 MAPKAPK2 MBD3L1 MBD3L3 MC3R MEAF6 MED1 MED15 MEOX1 METTL21C MFSD2A MIA2 MIEN1 MIX23 MLF2 MLST8 MMP1 MMP23B MMP26 MRGPRD MRGPRX2 MRPL18 MRPL45 MRPL50 MRPL51 MRPL52 MRPL58 MRPS12 MRPS7 MS4A12 MSRA MSTN MTERF3 MTF1 MTHFD2L MTMR14 MUCL1 MYB MYC MYCBP MYCL MYCN MYH6 MYH7 MYL4 MYNN MYO10 MYO18A MYO7B MYOZ2 NAA15 NAAA NANOS2 NARS2 NBAS NCALD NCAPD2 NCBP3 NCOA7 NDST3 NDUFA10 NDUFS5 NDUFS6 NECAP1 NEK10 NEURL1 NFIB NFKBIB NFKBIZ NFYC NGDN NHLRC4 NIN NKD1 NKX2-1 NLK NMNAT3 NOP2 NOTUM NPBWR2 NR1I3 NR2C2 NR3C2 NRAS NRN1L NT5C1A NTNG1 NTRK1 NUBPL NUDT21 NUP210L NUTM1 NUTM2F ODF1 ODF4 ODR4 OGDH OGFOD3 OLFM4 OOSP2 OR10A7 OR10J1 OR10K2 OR13C5 OR14C36 OR1C1 OR2A25 OR2A5 OR2F1 OR2F2 OR2M4 OR2T12 OR2T33 OR2T4 OR2Y1 OR4D1 OR4E2 OR51D1 OR51E1 OR51E2 OR51L1 OR51T1 OR52E8 OR52J3 OR52N2 OR56A3 OR5AK2 OR5AP2 OR5AR1 OR5AS1 OR5H2 OR5H6 OR5M9 OR5P3 OR6B1 OR6C2 OR6C3 OR6C6 OR6C74 OR6M1 OR6N2 OR6Q1 OR7D2 OR7G1 OR7G2 OR7G3 OR8B8 OR8J1 OR8K1 OR8U1 OR9A2 OR9A4 OTOA OTOR OTUD6B OTX1 OXA1L OXCT2 OXR1 P2RY4 PAF1 PAIP1 PAN3 PANX2 PASD1 PAWR PAX9 PCBP2 PCSK9 PDE4D PDE7A PDE8B PDGFC PDGFRA PDZK1IP1 PEBP4 PFKFB1 PGAP3 PGC PGF PHB2 PHF20L1 PI16 PI4K2B PIGC PIK3AP1 PIM3 PIN4 PIPOX PITPNM3 PLA2G1B PLCZ1 PLEKHG7 PLG PLXNB2 PNLIP PNMT PNPT1 POLN POLR2K POP4 POU5F1B POU6F2 PPEF2 PPIE PPP1R1B PPP1R1C PPP1R3E PPP2R2D PPP2R3B PPP4R3B PPT1 PRDM1 PRLHR PRMT8 PRPF31 PRSS48 PRSS56 PSG2 PSG9 PSMB1 PSMB11 PSMD3 PTN PTPRR PUM3 PURG PWWP3B PYCR1 RAB34 RAB41 RAD9B RAE1 RAG1 RAP1GDS1 RAPGEF3 RAPGEFL1 RASL12 RB1 RBM39 RCAN2 RCOR1 RDH8 REC114 RECQL5 REG1A REG3A REG3G REP15 REXO4 RFPL4B RGR RGS22 RHOXF1 RIPOR1 RLF RNF113B RNF133 RNF148 RNF168 RNF17 RNF222 RNF43 RPAP3 RPE RPH3A RPL35 RPS3 RRAGC RRAS2 RSPH4A RTL10 RTN1 RTN4R RTP1 RUFY4 RUSC1 RWDD1 RXFP1 S100A12 S100A7A SAV1 SAXO1 SCAP SCARF2 SCGB2A2 SCN10A SCN2A SCNM1 SCNN1B SCP2D1 SDCCAG8 SEC24B SEC31A SEC61G SELENOW SEM1 SEMA5B SERPIND1 SERPINF2 SERPINI1 SF3A3 SFTPD SH2D3A SH2D3C SHBG SHC4 SHPK SIGLEC9 SIKE1 SIRPD SIRT4 SIRT5 SLAMF1 SLC13A2 SLC18A2 SLC1A2 SLC24A4 SLC25A10 SLC25A19 SLC25A2 SLC25A31 SLC2A11 SLC2A4 SLC32A1 SLC35F4 SLC38A9 SLC39A1 SLC39A4 SLC6A14 SLC7A10 SLC7A13 SLFNL1 SLX4 SMAD2 SMAP2 SMARCA4 SMARCD2 SMCO2 SMCP SMIM12 SNAP29 SNIP1 SNX2 SNX24 SNX31 SOX10 SOX17 SOX4 SPACA3 SPAG1 SPANXB1 SPATA2 SPATA3 SPINK5 SPON1 SPRR2G SPRTN SRGN SRSF5 SSNA1 SSTR4 STARD3 STK24 STK32C STK36 STYXL1 SUB1 SUCNR1 SUSD2 SYNC SYNJ2 SYNPO2L SYT11 SYT16 SYTL3 TAAR2 TAAR5 TAAR6 TAAR8 TAAR9 TAC4 TARM1 TAS1R2 TAS1R3 TAS2R43 TBX2 TBXT TCAP TCERG1 TCF25 TCHHL1 TCTN3 TDRD5 TENT4B TERB1 TET2 TEX14 TEX29 TFRC TGDS THAP12 THAP7 THOC6 TIMM10B TIPE2 TKTL1 TM6SF2 TMBIM4 TMCO2 TMEM126B TMEM174 TMEM52 TMEM70 TMIGD1 TMSB10 TMSB4Y TMX1 TNMD TOMM40L TOMM70 TOPAZ1 TP53 TP63 TPI1 TPRG1 TRAF3 TRAM2 TRAP1 TRDN TRHR TRIM33 TRIM37 TRIM40 TRIM43 TRIT1 TRMT61B TSHB TSNAXIP1 TSPYL1 TTC21B TTC34 TTC7B TTLL10 TTLL9 UBA6 UBAP1 UBE2E1 UBE2J2 UBE2V1 UNC5C UROC1 USP17L12 USP17L21 USP35 USP5 USP9Y UTP11 VBP1 VCX2 VOPP1 VPS13A VPS13B VPS9D1 VTI1A VWA5B1 VWA8 WDR11 WDR36 WDR38 WDR41 WDR5B WIPF2 WNT1 WNT7A WNT8A XCR1 YIPF1 YRDC ZBED1 ZC2HC1B ZC3H10 ZCCHC13 ZCCHC4 ZCCHC9 ZDHHC6 ZFP69 ZFP69B ZMAT5 ZMPSTE24 ZMYND12 ZNF18 ZNF23 ZNF235 ZNF236 ZNF384 ZNF407 ZNF420 ZNF431 ZNF460 ZNF560 ZNF565 ZNF573 ZNF586 ZNF608 ZNF683 ZNF684 ZNF729 ZNF780B ZNF805 ZNF98 ZP1 ZPBP2 ZSCAN5B ZUP1

Column: 12859_2021_4072_MOESM1_ESM.xlsx-enhancer_assoc_top_genes-Gene
Genes (141): ACR ADGRE3 AHSP AKT3 ALG8 ANKRD10 ANKRD65 ARHGEF7 ATP23 ATP4B B3GALNT1 BEND3 BMP8B C10orf120 C19orf12 C1QTNF12 C1QTNF2 C1orf159 CACNA1I CAP1 CCDC177 CCDC42 CCNE1 CD1D CD4 CDCA7L CHP2 CHRNA6 CHRND CIROZ CLVS1 COL9A2 CORIN CRTAC1 CTF1 CYP2F1 DAZL DCAF4L2 EEF1AKMT3 ELF5 EPHA6 EXOSC4 FAM78B FGF23 FHOD3 FOXR1 FXYD1 FXYD7 FZD3 GATA5 GBA1 GCNT2 GGACT GOLGA6L7 H1-1 HEYL HIBCH HPCAL4 HS6ST3 IGFL1 IL36B INF2 INTS4 JMJD1C KCNU1 KDM1A KHDC4 KIF2B KRT37 KRTAP5-2 LCE4A LONRF1 LY6H MAP3K13 MAP3K21 MIEN1 MMP23B MRPL52 MYC NANOS2 NCAPD2 NCOA7 NEK10 NKX2-1 NPBWR2 NR2C2 OR2T33 OR7D2 OR9A4 OXCT2 PANX2 PAX9 PLA2G1B POP4 POU6F2 PPP2R2D PRLHR PRSS56 PWWP3B RAE1 RAG1 RDH8 REP15 REXO4 RLF RNF43 RTP1 RWDD1 SDCCAG8 SEMA5B SH2D3A SIKE1 SLC13A2 SLC38A9 SMAP2 SMIM31 SOX4 SRSF5 STARD3 SUB1 TBXT TDRD5 TEX14 THAP7 TOMM40L TPRG1 TRHR TRIT1 TSHB TTLL10 UROC1 USP5 WDR36 ZNF420 ZNF431 ZNF460 ZNF565 ZNF573 ZNF684 ZNF729 ZSCAN5B

Column: 12859_2021_4072_MOESM1_ESM.xlsx-enhancer_assoc_top_genes-Gene_Symbol
Genes (142): ACR ADGRE3 AHSP AKT3 ALG8 ANKRD10 ANKRD65 ARHGEF7 ATP23 ATP4B B3GALNT1 BEND3 BMP8B C10orf120 C19orf12 C1QTNF12 C1QTNF2 C1orf159 CACNA1I CAP1 CCDC177 CCDC42 CCNE1 CD1D CD4 CDCA7L CHP2 CHRNA6 CHRND CIROZ CLVS1 COL9A2 CORIN CRTAC1 CTF1 CYP2F1 DAZL DCAF4L2 EEF1AKMT3 ELF5 EPHA6 EXOSC4 FAM78B FGF23 FHOD3 FOXR1 FXYD1 FXYD7 FZD3 GATA5 GBA1 GCNT2 GGACT GOLGA6L7 H1-1 HEYL HIBCH HPCAL4 HS6ST3 IGFL1 IL36B INF2 INTS4 JMJD1C KCNU1 KDM1A KHDC4 KIF2B KLK9 KRT37 KRTAP5-2 LCE4A LONRF1 LY6H MAP3K13 MAP3K21 MIEN1 MMP23B MRPL52 MYC NANOS2 NCAPD2 NCOA7 NEK10 NKX2-1 NPBWR2 NR2C2 OR2T33 OR7D2 OR9A4 OXCT2 PANX2 PAX9 PLA2G1B POP4 POU6F2 PPP2R2D PRLHR PRSS56 PWWP3B RAE1 RAG1 RDH8 REP15 REXO4 RLF RNF43 RTP1 RWDD1 SCNM1 SDCCAG8 SEMA5B SH2D3A SIKE1 SLC13A2 SLC38A9 SMAP2 SOX4 SRSF5 STARD3 SUB1 TBXT TDRD5 TEX14 THAP7 TOMM40L TPRG1 TRHR TRIT1 TSHB TTLL10 UROC1 USP5 WDR36 ZNF420 ZNF431 ZNF460 ZNF565 ZNF573 ZNF684 ZNF729 ZSCAN5B
